Paper: PMC11702287
Source: Rummagene, which extracts columns of genes from supplementary tables. Genes are given as human symbols even where the study used another organism, and not in the table's order.

Column: NIHMS2026116-supplement-Supplementary_Material.pdf-30-Residue; NIHMS2026116-supplement-Supplementary_Material.pdf-31-Residue; NIHMS2026116-supplement-Supplementary_Material.pdf-33-Residue; NIHMS2026116-supplement-Supplementary_Material.pdf-35-Residue
Genes (7): C3 C6 C9 GPANK1 PRB3 SUPT20H WHR1
